Paper: PMC12462522
Gene lists read by software from the paper's tables and supplementary files (Rummagene). Names were converted to human gene symbols, whatever the organism studied; row order is not kept.

Column: 41420_2025_2722_MOESM1_ESM.docx-2-Gene
Genes (8): TCF3, CCND1, MCM2, CDK6, CDK4, GAPDH, MCM5, TRIM21
